Paper: PMC12363384 (part 15 of 22)
Gene lists read by software from the paper's tables and supplementary files (Rummagene). Names were converted to human gene symbols, whatever the organism studied; row order is not kept.

Column: FSB2-39-e70951-s009.xlsx-DS5_4-Unnamed_6
Genes (2064): A2M, AAMDC, AARS1, AARSD1, ABCE1, ABCF1, ABHD10, ABHD14B, ABHD6, ABI1, ABRACL, ABRAXAS2, ACAA1, ACAA2, ACAD11, ACAD9, ACADVL, ACAT1, ACAT2, ACE, ACLY, ACO1, ACO2, ACOX1, ACP1, ACSF2, ACSL4, ACSL6, ACSS2, ACSS3, ACTA2, ACTG1, ACTN1, ACTN4, ACTR10, ACTR1A, ACTR1B, ACTR2, ACTR3, ACY1, ADAM10, ADAMDEC1, ADAMTS1, ADAMTS4, ADAR, ADD1, ADD2, ADGRL4, ADH5, ADK, ADPRS, ADRM1, ADSL, ADSS2, AEBP1, AFDN, AFG3L2, AGO2, AGRN, AHCY, AHCYL2, AHNAK, AHSA1, AIF1, AIFM1, AIMP1, AIP, AK3, AKAP1, AKAP12, AKAP13, AKR1A1, AKR1B1, AKR1B10, AKT1, AKT2, ALAD, ALCAM, ALDH16A1, ALDH18A1, ALDH1A1, ALDH2, ALDH3A2, ALDH6A1, ALDH7A1, ALDH9A1, ALDOA, ALDOC, ALPL, ALYREF, AMACR, AMPH, ANK2, ANK3, ANKFY1, ANKRD13A, ANKRD17, ANP32A, ANP32B, ANP32E, ANXA1, ANXA2, ANXA3, ANXA4, ANXA5, ANXA6, AOC3, AP1B1, AP1G1, AP1M2, AP2A2, AP2B1, AP3B1, AP3D1, AP3M1, APCS, APEH, APEX1, API5, APIP, APOA4, APOBEC3H, APP, APPL1, APRT, ARCN1, ARF4, ARFGAP3, ARG1, ARGLU1, ARHGAP17, ARHGDIA, ARHGDIB, ARHGEF19, ARHGEF37, ARHGEF7, ARHGEF9, ARIH1, ARL1, ARL2BP, ARL3, ARL6IP1, ARL6IP5, ARL8A, ARMC1, ARPC1B, ARPC2, ARPC3, ARPC4, ARPC5, ARPC5L, ARPP19, ARRB1, ARSB, ASAH1, ASF1A, ASL, ASPH, ASPSCR1, ASRGL1, ATF7IP2, ATG16L1, ATG3, ATIC, ATOX1, ATP1A1, ATP1B1, ATP2A2, ATP2B4, ATP5F1A, ATP5F1B, ATP5F1D, ATP5IF1, ATP5ME, ATP5PB, ATP5PF, ATP6V1A, ATP6V1D, ATP6V1F, ATP6V1G1, ATXN10, AZGP1, BABAM1, BAG2, BAG3, BAG5, BAK1, BANF1, BAP1, BASP1, BAX, BAZ1A, BBS9, BCAM, BCAP29, BCAP31, BCAT1, BCL2L13, BCL7C, BCLAF1, BDH1, BDH2, BGN, BLMH, BLOC1S2, BLVRB, BOLA2B, BORCS5, BORCS6, BRD4, BROX, BTD, BTF3, BTF3L4, BUD31, BZW1, C1QA, C1QBP, C1R, C2, C3, C4A, C5, C6, C7, C8A, C8B, C9, CA1, CA2, CA8, CAB39L, CACYBP, CALD1, CALR, CAMK2B, CAND1, CANX, CAP1, CAP2, CAPG, CAPN1, CAPN2, CAPN5, CAPNS1, CAPZA1, CAPZA2, CARHSP1, CARS1, CASC3, CASK, CASP3, CASP6, CASP7, CASTOR1, CAT, CAV1, CAVIN1, CAVIN3, CBFB, CBS, CBX1, CBX3, CC2D1A, CCAR1, CCAR2, CCDC110, CCDC124, CCDC171, CCDC22, CCDC25, CCDC43, CCDC6, CCDC93, CCL2, CCS, CCT2, CCT3, CCT4, CCT5, CCT7, CCT8, CD14, CD163, CD34, CD44, CD47, CD5L, CD74, CD9, CDC37, CDC42, CDC42BPB, CDC5L, CDH1, CDH11, CDH13, CDKN2AIP, CDR2L, CDSN, CDV3, CEACAM1, CELF2, CENPF, CENPV, CERT1, CFAP20, CFAP43, CFB, CFDP1, CFH, CFL1, CHAMP1, CHCHD3, CHD4, CHERP, CHKB, CHMP2A, CHMP4A, CHMP4B, CHORDC1, CIAPIN1, CIRBP, CKAP4, CKB, CLASP1, CLCC1, CLEC3B, CLIC1, CLIC4, CLIP2, CLMN, CLTB, CLTC, CMAS, CMBL, CMPK1, CMTM6, CNBP, CNDP2, CNN1, CNN2, CNOT1, CNOT10, CNOT12, CNOT3, CNP, CNPY2, CNPY3, CNRIP1, CNST, COA3, COA6, COL12A1, COL14A1, COL18A1, COL4A1, COL6A1, COL6A2, COL6A3, COMMD2, COMMD4, COMMD5, COPA, COPB2, COPE, COPG1, COPS2, COPS5, COPS6, COPS7A, COPS7B, COPS8, COPZ1, COPZ2, CORO1A, CORO1B, CORO1C, COTL1, COX15, COX4I1, COX5B, COX6A1, COXFA4, CP, CPPED1, CPSF7, CPT1A, CRABP1, CRBN, CREG1, CREM, CRIP2, CRK, CRKL, CRNKL1, CROT, CRYAB, CRYM, CS, CSAD, CSDE1, CSE1L, CSK, CSN1S1, CSN2, CSNK2B, CSPG4, CSRP1, CSRP2, CST6, CSTB, CSTF1, CSTF2, CTBP1, CTNNA1, CTNNB1, CTNNBL1, CTNND1, CTSA, CTSB, CTSD, CTSL, CTSS, CTSZ, CTTN, CUL1, CUL3, CUL4B, CUL5, CWC15, CXCL2, CYB5A, CYB5B, CYB5R3, CYBB, CYBRD1, CYCS, CYFIP1, CYGB, CYP20A1, CYP39A1, CYRIB, CZIB, DAB2, DAG1, DAP, DARS1, DAZAP1, DBI, DBN1, DCAF8, DCLK1, DCPH1, DCPS, DCTN1, DCTN2, DCTN3, DCTN4, DCTN5, DCTN6, DDAH1, DDAH2, DDB1, DDI2, DDX17, DDX21, DDX23, DDX28, DDX31, DDX39A, DDX39B, DDX3X, DDX41, DDX46, DDX6, DECR1, DEK, DENND4C, DENR, DES, DFFA, DGKA, DHRS11, DHRS4, DHRS7, DHX30, DHX36, DHX9, DIABLO, DIAPH1, DKC1, DKK3, DLD, DLGAP4, DLST, DMD, DNAH8, DNAJA1, DNAJA4, DNAJB4, DNAJB6, DNAJC7, DNAJC8, DNAL1, DNASE2, DNM1L, DNPEP, DNPH1, DOCK9, DPP3, DPP7, DPP9, DPY30, DPYD, DPYSL3, DR1, DRG1, DRG2, DSC2, DSG2, DSP, DST, DSTN, DTD1, DTNA, DUSP28, DUSP3, DYM, DYNC1H1, DYNC1LI2, DYNLL1, DYNLL2, DYNLRB1, DYNLT3, ECH1, ECI2, EDF1, EEF1A1, EEF1B2, EEF1D, EEF1E1, EEF1G, EEF2, EFEMP2, EFHD2, EFNB2, EGFR, EGLN1, EHD2, EIF2A, EIF2AK2, EIF2B1, EIF2S1, EIF2S3, EIF3A, EIF3C, EIF3D, EIF3E, EIF3G, EIF3H, EIF3I, EIF3J, EIF3L, EIF3M, EIF4A1, EIF4A2, EIF4A3, EIF5, EIF5A, EIF5B, EIF6, ELAVL1, ELOA, ELOB, ELOC, ELP1, ELP3, EMC8, EMILIN1, EML1, EML2, EML3, ENAH, ENO1, ENOPH1, ENOSF1, ENPP1, ENPP4, ENPP5, ENPP6, ENSA, EPB41L2, EPB41L3, EPCAM, EPHB3, EPHX1, EPHX2, EPPK1, EPRS1, EPS15, EPS15L1, ERAP1, ERAP2, ERC1, ERI3, ERLIN2, ERP27, ERP29, ERP44, ESD, ESYT2, ETF1, ETFA, EVL, EWSR1, EXOC8, EXOSC6, EXOSC7, EXOSC9, EZR, F11R, F13A1, F13B, FABP3, FABP5, FABP7, FADD, FAF2, FAHD2B, FAM107B, FAM120A, FAM120C, FAM151B, FAM174A, FAM184B, FAM3C, FAM50A, FAP, FARP1, FARSA, FARSB, FASN, FBLN2, FBLN5, FBXO22, FCGBP, FDFT1, FDPS, FERMT2, FGA, FGB, FGD1, FGG, FH, FHL1, FHL2, FHL3, FKBP1A, FKBP1B, FKBP3, FKBP4, FKBP5, FKBP9, FLNA, FLNB, FLNC, FLRT2, FLT4, FMR1, FNBP1, FNTA, FOLR1, FRG1, FRY, FSCN1, FST, FTH1, FUBP1, FUBP3, FUCA1, FXR1, G3BP1, G3BP2, G6PD, GAA, GABARAPL2, GABPB1, GALK1, GALK2, GALM, GAMT, GANAB, GAPDH, GARS1, GART, GAS6, GATAD2A, GATD1, GBP1, GCLC, GCN1, GDI1, GDI2, GET3, GFPT1, GFRA2, GFUS, GGA1, GGA2, GGCT, GGPS1, GIPC1, GIPC2, GIT1, GLA, GLG1, GLIPR2, GLO1, GLOD4, GLRX, GLUD1, GLYR1, GM2A, GMDS, GMFB, GMPPA, GMPR2, GMPS, GNA11, GNAI2, GNAI3, GNAO1, GNAQ, GNAS, GNB2, GNB4, GNG10, GNG11, GNG12, GNG2, GNG5, GNL1, GNPDA1, GNPDA2, GNPNAT1, GNS, GOLGA2, GOLGA4, GOLGA5, GOLGB1, GORAB, GOSR1, GOSR2, GOT1, GP2, GPC1, GPD1L, GPI, GPS1, GPT2, GPX3, GRN, GRP, GRPEL1, GSDME, GSN, GSR, GSS, GSTA4, GSTM1, GSTM2, GSTM3, GSTM4, GSTT1, GTF2A2, GTF2F2, GUCY2D, GUK1, GXYLT1, GYG1, H1-0, H1-1, H1-10, H1-4, H2BC21, HADH, HAGH, HARS1, HARS2, HBB, HCLS1, HDAC2, HDAC7, HDGF, HDGFL2, HDGFL3, HDHD2, HEBP2, HERC4, HEXA, HEXIM1, HGS, HIBADH, HIBCH, HIF1AN, HIKESHI, HINT1, HINT2, HMBS, HMGA1, HMGB1, HMGCL, HMGCS1, HMGN1, HMGN2, HMGN5, HMOX1, HMOX2, HNMT, HNRNPA1, HNRNPA2B1, HNRNPA3, HNRNPAB, HNRNPC, HNRNPD, HNRNPDL, HNRNPF, HNRNPH1, HNRNPH3, HNRNPK, HNRNPL, HNRNPLL, HNRNPM, HNRNPU, HNRNPUL1, HNRNPUL2, HOOK3, HP, HP1BP3, HPCAL1, HPGD, HPX, HRG, HS1BP3, HSBP1, HSCB, HSD17B1, HSD17B10, HSD17B4, HSDL2, HSP90AA1, HSP90AB1, HSP90B1, HSPA1B, HSPA2, HSPA4, HSPA5, HSPA6, HSPA8, HSPA9, HSPB1, HSPB6, HSPB7, HSPD1, HSPE1, HSPG2, HSPH1, HTATIP2, HTATSF1, HTRA1, HYOU1, IAH1, IARS2, ICAM1, IDH1, IDH2, IFIT5, IGBP1, IGFBP3, IGFBP5, IGFBP6, IGFBP7, IGL, IL18, ILF3, ILK, ILKAP, IMMT, IMPA1, IMPDH2, IMPG2, INIP, INO80D, INPP1, IPO5, IPO7, IPO8, IPO9, IQGAP1, IRAG1, IRF2BP2, ISCU, ISOC1, ISYNA1, ITGA6, ITGB1, ITGB4, ITIH1, ITPKA, ITPKB, IVD, IWS1, JCHAIN, JPT2, JUP, KARS1, KCTD12, KDM1A, KGD4, KHDRBS1, KHK, KIAA1217, KIAA1958, KLC1, KPLCE, KPNA3, KPNA4, KPNA6, KPNB1, KRIT1, KRT1, KRT14, KRT17, KRT18, KRT19, KRT2, KRT25, KRT3, KRT31, KRT5, KRT6A, KRT7, KRT73, KRT75, KRT83, KTN1, KYAT1, L3HYPDH, LAMA2, LAMA5, LAMB1, LAMC1, LAMP1, LAMP2, LAMTOR1, LAMTOR3, LAMTOR4, LAMTOR5, LANCL1, LANCL2, LAP3, LARP7, LARS1, LASP1, LCMT1, LCP1, LDHA, LDHB, LEMD2, LETM1, LGALS1, LGALS3, LGMN, LIMA1, LIMS1, LIMS2, LIN7C, LLGL1, LMAN1, LMAN2, LMCD1, LMNA, LMNB1, LMNB2, LONP1, LPP, LRBA, LRG1, LRIG3, LRP1, LRP2, LRPAP1, LRPPRC, LRRC47, LRRC57, LRRC59, LRRC69, LRRFIP1, LRRFIP2, LRRK1, LSAMP, LSM14A, LSM3, LSM4, LSM7, LSM8, LSP1, LTA4H, LTBP1, LTBP4, LUC7L, LUC7L2, LUC7L3, LUM, LXN, LY6G6C, LYPLAL1, LYZ, LZTFL1, MACROH2A1, MACROH2A2, MAD1L1, MAGED2, MAGOHB, MAN2C1, MAP1B, MAP1LC3A, MAP1LC3B, MAP1S, MAP2, MAP2K1, MAP2K2, MAP3K20, MAP4, MAP7, MAPDA, MAPK1, MAPK3, MAPK9, MAPRE1, MAPRE3, MARCKS, MARCKSL1, MARS1, MAT2A, MATR3, MBLAC1, MBNL1, MCCC2, MCM2, MCU, MDH1, MDH2, MDK, ME1, MECP2, MEF2D, MEMO1, MEPCE, MESD, METAP1, METAP2, METTL26, MFAP1, MGAM2, MGST3, MIA2, MIA3, MID1, MIEN1, MINDY1, MIX23, MMP2, MMRN2, MOB1A, MOB4, MPI, MPP7, MRC2, MRI1, MRPL12, MSH2, MSI2, MSN, MSRA, MSRB1, MSRB3, MST1, MT-CO2, MTA2, MTAP, MTARC2, MTDH, MTHFD1, MTPN, MTX1, MUSTN1, MVD, MVP, MXRA7, MXRA8, MYBBP1A, MYCBP, MYDGF, MYH10, MYH11, MYH14, MYH9, MYL6, MYL9, MYO1B, MYO6, MYOC, MYOF, MYT1L, NAA10, NAA15, NAA25, NACA, NAE1, NAGA, NAMPT, NANS, NAP1L4, NAPA, NARS1, NASP, NAXE, NCBP1, NDRG1, NDRG4, NDUFA6, NDUFS5, NDUFV3, NECAP1, NECTIN1, NECTIN2, NEDD8, NELFB, NELL2, NES, NFIC, NHERF1, NHERF2, NHLRC3, NHP2, NIBAN1, NIBAN2, NID1, NID2, NIPSNAP3A, NIT2, NKTR, NKX2-2, NLE1, NLRP1, NME2, NME3, NMRAL1, NMT1, NOLC1, NONO, NOP14, NOP16, NOP2, NOP56, NOTCH3, NPC2, NPEPPS, NPL, NPLOC4, NPM1, NPNT, NPR3, NQO1, NQO2, NRAS, NRBP1, NRCAM, NRP1, NRP2, NSDHL, NSFL1C, NSUN2, NUBP1, NUCB1, NUCB2, NUCKS1, NUDC, NUDCD2, NUDCD3, NUDT1, NUDT14, NUDT15, NUDT16, NUDT21, NUDT3, NUDT5, NUDT9, NUMA1, NUP133, NUP37, NUP43, NUP50, NUP62, NUP88, NUP98, NUTF2, NXN, NXT2, OAF, OARD1, OAT, OCIAD2, ODF2, OGA, OGDH, OGFR, OGN, OLA1, OLFML1, OLFML3, OPA1, OSBP, OSBPL8, OSGEP, OTUD6B, OXCT1, OXSR1, P4HB, PA2G4, PAAF1, PABPC1, PABPC4, PABPN1, PACS1, PACSIN2, PAF1, PAFAH1B1, PAICS, PAIP1, PAK2, PALLD, PALM, PALM2AKAP2, PANK4, PAPSS1, PARK7, PARN, PARP1, PARVA, PAWR, PBDC1, PBXIP1, PCBD1, PCBP2, PCCA, PCCB, PCDH1, PCDHGC3, PCID2, PCMT1, PCNA, PCOLCE, PCP4L1, PDAP1, PDCD10, PDCD7, PDE12, PDE2A, PDE5A, PDHB, PDHX, PDIA3, PDIA6, PDLIM1, PDLIM3, PDS5A, PDS5B, PDX1, PDXP, PDZK1, PEA15, PEBP1, PEBP4, PEF1, PELP1, PENK, PEPD, PEX14, PEX19, PFAS, PFDN1, PFDN2, PFDN4, PFDN5, PFDN6, PFKFB2, PFKL, PFKM, PFKP, PFN1, PFN2, PGAM1, PGD, PGGT1B, PGK1, PGLYRP1, PGLYRP2, PGM1, PGM2, PGM2L1, PGM3, PGM5, PGP, PGR, PHF2, PHGDH, PHYHD1, PI16, PINLYP, PIP4P1, PITHD1, PITPNA, PITPNB, PKD2L2, PKM, PLA2G15, PLAC8, PLBD1, PLBD2, PLCD1, PLEC, PLEKHA4, PLEKHA5, PLEKHO2, PLIN3, PLRG1, PLS1, PLS3, PLTP, PLVAP, PLXDC1, PLXDC2, PLXNB2, PML, PMPCA, PNN, PNP, POLR2A, POLR2C, POLR2E, POLR2F, POLR2G, POLR2H, PON1, PPA1, PPA2, PPCS, PPIA, PPIB, PPID, PPIL1, PPIL3, PPIL4, PPM1A, PPM1B, PPM1G, PPM1H, PPME1, PPP1CA, PPP1CB, PPP1CC, PPP1R12A, PPP1R14A, PPP1R18, PPP1R1B, PPP1R7, PPP1R8, PPP1R9B, PPP2CA, PPP2CB, PPP2R1A, PPP2R2A, PPP2R5A, PPP2R5E, PPP4C, PPP5C, PPP6C, PPWD1, PRDX1, PRDX2, PRDX3, PRDX5, PRDX6, PREB, PREP, PRKACA, PRKACB, PRKAR2A, PRKAR2B, PRKCSH, PRKG1, PRMT5, PROCR, PRODH, PRPF3, PRPF38A, PRPF4, PRPF40A, PRPF6, PRPS1, PRPS2, PRPSAP1, PRSS8, PRUNE2, PRXL2A, PSAP, PSAT1, PSIP1, PSMA1, PSMA2, PSMA3, PSMA4, PSMA5, PSMA6, PSMA7, PSMB1, PSMB2, PSMB3, PSMB4, PSMB5, PSMB6, PSMB7, PSMB8, PSMC2, PSMC4, PSMC5, PSMC6, PSMD10, PSMD12, PSMD2, PSMD3, PSMD5, PSMD6, PSMD7, PSMD8, PSMG1, PSPC1, PSPH, PTBP1, PTER, PTGDS, PTGES3, PTGFRN, PTGR1, PTGR2, PTGS2, PTK2, PTK7, PTMA, PTMS, PTP4A2, PTPA, PTPN1, PTPN11, PTPN2, PTPN23, PTPRF, PTPRK, PTPRS, PTPRU, PTRHD1, PUF60, PURA, PURB, PYCARD, PYCR3, PYGB, PYGL, PYGM, QARS1, QDPR, QKI, QPCT, QPRT, RAB10, RAB11B, RAB14, RAB18, RAB1A, RAB1B, RAB21, RAB22A, RAB25, RAB2A, RAB5A, RAB5B, RAB6A, RAB7A, RAB8A, RAB8B, RABEP2, RABGAP1, RABGGTB, RACK1, RAD21, RAD23B, RAD50, RAD54L, RAE1, RAI14, RALA, RALB, RAN, RANBP1, RANBP2, RANBP3, RAP1A, RAP1B, RAP2C, RARS1, RAVER1, RBBP4, RBBP5, RBBP7, RBM10, RBM12, RBM14, RBM17, RBM22, RBM25, RBM3, RBM39, RBM4, RBM44, RBM47, RBM8A, RBPMS, RBX1, RCC1, RCC2, RCOR1, RDX, RECK, RELA, REPS1, REV3L, RFTN1, RFX5, RGS10, RHOA, RHOG, RIDA, RNASE4, RNASET2, RNF114, RNF17, RNF213, RNF7, RNH1, RNMT, RNPEP, RNPS1, RO60, ROBO1, RP2, RPA2, RPE, RPL10A, RPL15, RPL17, RPL18A, RPL21, RPL23, RPL29, RPL30, RPL32, RPL34, RPL6, RPL7, RPL7A, RPL8, RPL9, RPLP0, RPLP2, RPN1, RPRD1B, RPS10, RPS11, RPS14, RPS15, RPS16, RPS17, RPS2, RPS21, RPS24, RPS27A, RPS27L, RPS28, RPS3A, RPS6, RPS7, RPS9, RPSA, RRAS, RRBP1, RRM1, RRP12, RRP9, RSL1D1, RSRC2, RSU1, RTCB, RTF1, RTRAF, RUVBL2, RWDD1, RWDD4, S100A11, S100A12, S100A13, S100A14, S100A4, S100A5, S100G, SAA4, SACM1L, SAFB, SAMM50, SAP18, SAPCD2, SARNP, SARS1, SART1, SAT2, SBDS, SCARA5, SCARB2, SCFD1, SCIN, SCLY, SCN4A, SCO1, SCP2, SCRIB, SCRN3, SCUBE2, SDC4, SDCBP, SDE2, SDHA, SDHB, SDHD, SEC13, SEC16A, SEC22B, SEC23A, SEC23B, SEC24C, SEC24D, SEC31A, SEC62, SELENBP1, SELENOP, SEMA5A, SEPTIN10, SEPTIN11, SEPTIN2, SEPTIN5, SEPTIN6, SEPTIN7, SEPTIN8, SEPTIN9, SERPINA10, SERPINB1, SERPINB12, SERPINB13, SERPINB5, SERPINB6, SERPINH1, SETD7, SF1, SF3A2, SF3A3, SF3B1, SF3B2, SF3B3, SF3B5, SFN, SFPQ, SFRP1, SFTPB, SGTA, SH3BGRL2, SH3BGRL3, SH3D19, SH3GLB1, SH3GLB2, SH3PXD2B, SHFL, SHTN1, SIN3A, SIPA1, SIRT2, SIRT5, SKIC2, SKIC3, SKIC8, SKP1, SLC11A2, SLC25A1, SLC25A10, SLC25A12, SLC44A2, SLC9A1, SLMAP, SLTM, SMARCA1, SMARCA4, SMARCB1, SMARCC1, SMARCD2, SMARCE1, SMC3, SMPDL3A, SMPDL3B, SMS, SMTN, SMU1, SNAP23, SND1, SNRNP40, SNRPA, SNRPA1, SNRPB, SNRPB2, SNRPC, SNRPD1, SNRPE, SNTB2, SNU13, SNW1, SNX1, SNX2, SNX3, SNX5, SNX6, SNX9, SOAT1, SOD1, SOD3, SORBS1, SORBS3, SORD, SP3, SPAG9, SPARCL1, SPART, SPCS3, SPINT1, SPON1, SPR, SPTAN1, SPTBN2, SQOR, SQSTM1, SRA1, SRC, SRP19, SRP72, SRPK2, SRPRA, SRPRB, SRRM1, SRRM2, SRRT, SRSF1, SRSF3, SRSF4, SRSF5, SRSF6, SRSF7, SRSF9, SSB, SSC5D, SSH3, ST13, ST14, STAB1, STAG1, STAMBP, STAT1, STAT3, STAU1, STC1, STIM1, STIP1, STK24, STK38L, STMN1, STOM, STRAP, STRN, STRN3, STUB1, STX12, STX18, STX4, STX6, STX7, STXBP1, SUB1, SUCLG1, SULT1A1, SUMO1, SUMO2, SUMO3, SUPT6H, SVIL, SWAP70, SYCP3, SYNC, SYNE2, SYNJ2BP, SYNM, SYNPO2, SZRD1, TACC1, TAF15, TAGLN, TAGLN2, TALDO1, TARDBP, TARS1, TARS3, TATDN1, TAX1BP3, TBC1D20, TBC1D4, TBCA, TBCB, TBCC, TBCD, TBL2, TCAF2, TCEA1, TCERG1, TCOF1, TCP1, TCP11L2, TDRD9, TERF2, TES, TEX264, TF, TFG, TFRC, TGFB1I1, TGFBR3, TGM2, THNSL1, THRAP3, THTPA, THUMPD1, THY1, THYN1, TIA1, TIAL1, TIMCC, TIMM10, TIMM8A, TIMP1, TIMP2, TIPRL, TJP1, TJP2, TKT, TLN1, TLN2, TMA7, TMED2, TMED9, TMEM167A, TMEM263, TMEM87A, TMOD1, TMOD3, TMSB10, TMSB4X, TMX1, TMX3, TNC, TNFAIP8, TNPO1, TNPO3, TNS1, TNS2, TNXB, TOLLIP, TOM1, TOMM20, TOMM70, TOP1, TOR1AIP1, TP53RK, TPD52, TPD52L1, TPI1, TPM1, TPM2, TPM3, TPM4, TPP1, TPRKB, TPT1, TRA2A, TRA2B, TRAPPC3, TRAPPC8, TRIM28, TRIM33, TRIM35, TRIOBP, TRIP10, TRIP11, TRIP12, TSC22D1, TSLIG3B, TSNAX, TSSK4, TST, TSTD1, TTC1, TTC38, TUBA1C, TUBA4A, TUBB, TUBB4B, TUBB6, TWF1, TWF2, TWSG1, TXN, TXNDC5, TXNL1, TXNRD1, U2AF1, U2AF2, U2SURP, UAP1, UBA1, UBA2, UBA3, UBA52, UBAP2L, UBE2D2, UBE2G1, UBE2H, UBE2K, UBE2L3, UBE2M, UBE2N, UBE2O, UBE2R2, UBE2V1, UBE2V2, UBE2Z, UBE4B, UBFD1, UBL5, UBL7, UBLCP1, UBR1, UBR4, UBXN11, UBXN4, UBXN6, UCHL1, UCHL5, UFD1, UFL1, UGDH, UGP2, UGT1A1, UMPS, UNC45A, UPP1, UQCRC1, UQCRH, USO1, USP14, USP39, USP4, USP47, USP5, USP7, USP8, USP9X, UTRN, VAMP3, VAMP8, VAPA, VARS1, VASN, VASP, VCAN, VCL, VCP, VIM, VNN1, VPS11, VPS26C, VPS35, VPS4B, VWF, WARS1, WASF2, WASHC2A, WASL, WBP2, WDFY1, WDR1, WDR18, WDR77, WDR82, WFDC2, WFS1, WTAP, XDH, XPNPEP1, XPO1, XRCC1, XRCC4, XRCC5, XRCC6, XRN2, YBX3, YKT6, YLPM1, YME1L1, YTHDF3, YWHAB, YWHAE, YWHAG, YWHAH, YWHAZ, YY1, ZC3H13, ZC3H15, ZC3H18, ZC3H4, ZC3HAV1, ZFP91, ZFPL1, ZFR, ZNF207, ZNF326, ZNF428, ZNF706, ZPR1, ZRANB2, ZYX

Column: FSB2-39-e70951-s009.xlsx-DS5_4-Unnamed_9
Genes (196): A2M, ADAMTS1, ADAMTS4, AGRN, AHNAK, ALDOA, ALPL, ANXA1, AP3B1, APCS, APOA4, APP, ARG1, ASAH1, AZGP1, BGN, BTD, C1QA, C1QBP, C1R, C2, C3, C4A, C5, C6, C7, C8A, C8B, C9, CALR, CASK, CASP6, CD14, CD163, CD34, CD44, CD47, CD74, CD9, CDSN, CFAP43, CFH, CKB, CLEC3B, COL12A1, COL14A1, COL18A1, COL4A1, COL6A2, COL6A3, COPA, CP, CREG1, CRYAB, CSN1S1, CSN2, CST6, CTSB, CTSD, CTSL, CTSS, CTSZ, DAG1, DHRS11, DKK3, DPYSL3, EFEMP2, EMILIN1, ENPP1, ERAP1, ERAP2, F13A1, FABP5, FAM151B, FAP, FBLN2, FBLN5, FCGBP, FGA, FGB, FGG, FLRT2, FOLR1, FST, GARS1, GAS6, GATD1, GLA, GLIPR2, GNAS, GP2, GPC1, GPI, GPX3, GRN, GRP, GSN, HDGF, HNRNPA2B1, HP, HPX, HRG, HSPA4, HSPB6, HSPG2, HTRA1, IGFBP3, IGFBP5, IGFBP6, IGFBP7, IMPG2, ITIH1, LAMA2, LAMA5, LAMB1, LAMC1, LAMP2, LGALS1, LGALS3, LGMN, LMAN2, LRG1, LTBP1, LTBP4, LXN, MDK, MMP2, MMRN2, MST1, MUSTN1, MYDGF, MYOC, NAMPT, NAXE, NELL2, NID1, NID2, NPC2, NPEPPS, NPNT, NSUN2, NUCB1, OLFML1, OLFML3, PCOLCE, PENK, PGK1, PI16, PINLYP, PLA2G15, PLBD1, PLBD2, PLTP, PON1, PPIA, PSAP, PTGDS, PYCARD, QPCT, RAB5B, RNASET2, RNH1, S100A13, S100A14, SAA4, SCUBE2, SELENOP, SERPINA10, SERPINB1, SERPINB12, SERPINB13, SERPINB5, SERPINB6, SERPINH1, SF3A2, SFN, SMPDL3A, SMPDL3B, SMS, SOD3, SPARCL1, SSC5D, TF, TFRC, TGFBR3, TGM2, TIMP1, TIMP2, TNC, TPT1, TWSG1, TXN, VASN, VWF, WFDC2, XDH

Column: FSB2-39-e70951-s009.xlsx-DS5_5-Unnamed_4
Genes (1724): AAMDC, AAMP, AARS1, AARSD1, ABCE1, ABHD14B, ABI1, ABRACL, ABRAXAS2, ACAA2, ACAD11, ACAT1, ACAT2, ACBD3, ACLY, ACO1, ACO2, ACOX1, ACP1, ACSL6, ACSS2, ACSS3, ACTA2, ACTN1, ACTN4, ACTR1A, ACTR1B, ACY1, ADAMTS1, ADAMTS4, ADAR, ADD1, ADD2, ADGRL4, ADH5, ADK, ADRM1, ADSL, AEBP1, AFDN, AFG3L2, AGAP1, AGO1, AGRN, AHCY, AHCYL2, AHNAK, AHSA1, AIDA, AIF1, AIFM1, AIP, AK3, AKAP1, AKAP12, AKAP13, AKR1B1, AKR1B10, AKR7A2, ALAD, ALDH16A1, ALDH18A1, ALDH1A1, ALDH1L1, ALDH2, ALDH3A2, ALDH5A1, ALDH7A1, ALDH9A1, ALDOA, ALDOC, ALPL, AMACR, AMPH, ANK2, ANK3, ANKFY1, ANKRD13A, ANKRD17, ANP32B, ANXA10, ANXA11, ANXA3, ANXA5, ANXA6, AOC3, AP1B1, AP1G1, AP1M2, AP2A2, AP2B1, AP3B1, AP3D1, APCS, APEH, API5, APIP, APOA1, APOA4, APOO, APP, APPL1, APRT, ARF3, ARF4, ARFGAP3, ARG1, ARGLU1, ARHGAP17, ARHGAP45, ARHGDIA, ARHGEF19, ARHGEF37, ARHGEF7, ARHGEF9, ARIH1, ARL1, ARL2, ARL3, ARL8A, ARMC1, ARPC1B, ARPC2, ARPC3, ARPC4, ARPC5, ARPC5L, ARPP19, ARRB1, ARSB, ASAH1, ASF1A, ASL, ASPH, ASPN, ASPSCR1, ASRGL1, ATF7IP2, ATG16L1, ATG3, ATL3, ATP1A1, ATP2A2, ATP2B4, ATP5F1B, ATP5PF, ATP6V1A, ATXN10, AZGP1, BAG3, BAG5, BAK1, BANF1, BAX, BCAM, BCAP29, BCAP31, BCAT1, BCL2L13, BCL7C, BCLAF1, BGN, BLMH, BOLA2B, BORCS5, BORCS6, BRD4, BROX, BTD, BTF3, BTF3L4, BUB3, BUD31, BZW1, C1QA, C1QBP, C1QC, C1R, C2, C3, C4A, C5, C6, C7, C8A, C8B, C9, CA1, CA2, CA8, CAB39L, CACNA2D1, CACYBP, CAD, CALD1, CAMK2B, CAND1, CAP1, CAP2, CAPG, CAPN1, CAPN2, CAPN5, CAPNS1, CAPZA1, CAPZA2, CARHSP1, CASC3, CASK, CASP3, CASP6, CASP7, CAT, CAV1, CAVIN1, CAVIN2, CBFB, CBS, CBX3, CCAR1, CCAR2, CCDC110, CCDC124, CCDC22, CCDC25, CCDC43, CCDC6, CCS, CCT2, CCT3, CCT4, CCT5, CCT7, CCT8, CD14, CD300LG, CD34, CD44, CD47, CD55, CD59, CD5L, CD9, CDC37, CDC42, CDC42BPB, CDH1, CDH11, CDH13, CDH17, CDH6, CDKN2AIP, CDSN, CELF2, CENPF, CENPV, CFAP43, CFH, CFI, CFL1, CFL2, CHD4, CHERP, CHID1, CHKB, CHL1, CHMP2A, CHMP4A, CHMP4B, CIAPIN1, CIRBP, CKAP4, CKB, CLASP1, CLCC1, CLEC3B, CLIC1, CLIC4, CLIP2, CLMN, CLTB, CLTC, CMAS, CMBL, CMTM6, CNDP2, CNN1, CNN2, CNN3, CNOT1, CNOT12, CNOT3, CNP, CNPY2, CNRIP1, CNST, COL12A1, COL18A1, COL5A1, COL6A1, COL6A2, COL6A3, COMMD3, COMMD4, COMMD5, COMT, COPA, COPS2, COPS5, COPS6, COPS7A, COPS7B, COPS8, COPZ2, CORO1B, CORO1C, COTL1, COX15, COXFA4, CP, CPNE1, CPSF6, CPSF7, CPT1A, CRABP1, CRBN, CREG1, CREM, CRK, CRNKL1, CROT, CRTC1, CRYAB, CRYBG1, CRYM, CS, CSAD, CSK, CSN1S1, CSN2, CSPG4, CSRP1, CSRP2, CSTF1, CSTF2, CSTF3, CTBP1, CTNNA1, CTNNB1, CTNND1, CTSB, CTSD, CTSS, CUL3, CUL4B, CWC15, CXADR, CXCL2, CYB5R3, CYBB, CYBRD1, CYP20A1, CYP27A1, CYRIB, CZIB, DAG1, DAP, DAZAP1, DBI, DBNL, DCAF8, DCLK1, DCPH1, DCTN1, DCTN2, DCTN3, DCTN4, DCTN5, DCTN6, DCXR, DDAH1, DDAH2, DDB1, DDHD2, DDI2, DDX1, DDX21, DDX28, DDX31, DDX3X, DDX46, DECR1, DEK, DENND4C, DENR, DES, DFFA, DHRS11, DHRS7, DIAPH1, DKC1, DKK3, DLD, DLG1, DLGAP4, DMD, DNAH8, DNAJA2, DNAJB4, DNAJB6, DNAJC7, DNAL1, DNM1L, DNPEP, DPP3, DPP7, DPP9, DPY30, DPYD, DPYSL3, DR1, DRG1, DRG2, DSC2, DSG1, DSG2, DSP, DSTN, DUSP3, DYM, DYNC1H1, DYNC1LI2, DYNLL2, DYNLT3, ECH1, ECI2, EDF1, EEF1B2, EEF1D, EEF1E1, EEF1G, EEF2, EFEMP2, EGLN1, EHD2, EIF2A, EIF2AK2, EIF2B1, EIF2S2, EIF4A1, EIF4A2, EIF4E, EIF4E2, EIF4H, EIF5, EIF5A, EIF5B, ELOB, ELP1, ELP3, EMILIN1, EML1, EML2, EML3, ENAH, ENDOG, ENO1, ENOSF1, ENPP1, ENPP4, ENPP5, ENPP6, ENSA, EPB41L2, EPB41L3, EPHB3, EPHX2, EPPK1, EPRS1, EPS15, EPS15L1, ERAP1, ERC1, ERGIC1, ERI3, ERP29, ESD, ESYT2, ETF1, ETFA, EVL, EWSR1, EXOSC6, EXOSC7, EXOSC9, F11R, F13A1, F13B, F2, FABP3, FABP5, FABP7, FAHD2B, FAM107B, FAM114A1, FAM169A, FAM174A, FAM184B, FAM50A, FARP1, FARSA, FARSB, FASN, FBLN2, FBLN5, FBP1, FBXO22, FCGBP, FDPS, FERMT2, FGA, FGB, FGG, FH, FHL1, FHL2, FHL3, FKBP3, FKBP4, FKBP5, FKBP9, FLNA, FLNB, FLNC, FLRT2, FMR1, FNBP1, FNTA, FRG1, FRY, FSCN1, FST, FTH1, FTL, FUBP1, FUBP3, FUCA1, G3BP2, G6PD, GAA, GABPB1, GALK1, GALK2, GALM, GANAB, GAPDHS, GART, GATAD2A, GBP1, GCLC, GDI2, GFPT1, GFRA2, GFUS, GGA1, GGA2, GGCT, GGPS1, GIPC1, GIPC2, GIT1, GLA, GLB1, GLG1, GLIPR2, GLO1, GLOD4, GLUD1, GLUL, GLYR1, GM2A, GMFB, GMPPA, GMPR2, GMPS, GNA11, GNAI1, GNAI2, GNAI3, GNAO1, GNB2, GNB4, GNG10, GNG2, GNL1, GNMT, GNPDA1, GNPDA2, GNPNAT1, GNS, GOLGA4, GOLGA5, GOLGB1, GON7, GOSR1, GOSR2, GOT1, GP2, GPC1, GPD1L, GPI, GPS1, GPX3, GPX7, GRHPR, GRN, GRPEL1, GSDME, GSN, GSPT1, GSR, GSS, GSTA4, GSTM3, GTF2A2, GTF2F2, GYG1, H1-10, H1-3, H1-4, H2BC21, HAGH, HBB, HCFC1, HCLS1, HDAC2, HDAC7, HDDC2, HDGF, HDGFL2, HDGFL3, HDHD2, HDHD3, HEBP2, HERC4, HEXIM1, HGS, HIBADH, HIBCH, HIF1AN, HIKESHI, HINT2, HK1, HMBS, HMGCS1, HMGN5, HMOX1, HMOX2, HNMT, HNRNPA1, HNRNPA2B1, HNRNPA3, HNRNPAB, HNRNPC, HNRNPD, HNRNPDL, HNRNPH1, HNRNPH3, HNRNPL, HNRNPLL, HNRNPM, HNRNPU, HNRNPUL1, HNRNPUL2, HP1BP3, HPX, HRG, HS1BP3, HSBP1, HSD17B1, HSD17B4, HSDL2, HSPA2, HSPA4, HSPA6, HSPA9, HSPB6, HSPB7, HSPD1, HSPE1, HSPG2, HSPH1, HTATSF1, HYI, HYOU1, IAH1, IARS2, IDH2, IDI1, IFIT5, IGBP1, IGFBP3, IGFBP5, IGFBP6, IGFBP7, IGL, ILKAP, IMMT, IMPDH2, IMPG2, INO80D, INPP1, IPO5, IPO7, IPO8, IPO9, IQGAP1, IRF2BP2, IRF2BPL, ISCU, ISOC1, IST1, ITGB4, ITIH1, ITPKA, ITPKB, IWS1, JCHAIN, JPT2, JUP, KARS1, KCTD12, KDM1A, KHDRBS1, KHK, KIAA1217, KIAA1958, KIF13B, KIF5B, KLC1, KPNA3, KPNA4, KPNB1, KRT1, KRT14, KRT17, KRT18, KRT19, KRT2, KRT3, KRT36, KRT5, KRT6A, KRT7, KRT73, KRT74, KRT75, KRT83, KTN1, KYAT1, L3HYPDH, LAMA2, LAMA5, LAMB2, LAMC1, LAMP1, LAMP2, LAMTOR1, LAMTOR3, LAMTOR4, LAMTOR5, LANCL2, LAP3, LARP7, LARS1, LASP1, LCMT1, LCP1, LDHA, LDHB, LEMD2, LETM1, LGALS1, LGALS3, LIMA1, LIMS1, LIMS2, LIN7C, LLGL1, LMAN1, LMAN2, LMCD1, LMNA, LMNB1, LMNB2, LONP1, LPP, LRBA, LRG1, LRIG3, LRP1, LRP2, LRPAP1, LRPPRC, LRRC47, LRRC57, LRRC59, LRRFIP1, LRRFIP2, LSAMP, LSM14A, LSM3, LSM7, LSM8, LSP1, LTA4H, LTBP4, LUC7L, LUC7L2, LUC7L3, LXN, LY6G6C, MACROH2A1, MAD1L1, MAGED2, MAN2C1, MAP1A, MAP1B, MAP1S, MAP2, MAP2K1, MAP2K2, MAP3K20, MAP4, MAP7, MAPK3, MAPK9, MAPRE1, MARCKSL1, MAT2A, MAT2B, MATR3, MBLAC1, MBNL1, MCM2, MCU, MDH1, MDH2, MDK, ME1, MECP2, MEF2D, MEMO1, MEPCE, METAP1, METAP2, MFAP1, MGAM2, MGST3, MIA2, MIA3, MID1, MMP2, MMRN2, MMS19, MOB1A, MPI, MPPED2, MRC2, MRI1, MRPL12, MRPS18A, MSH2, MSI2, MSN, MSRA, MSRB3, MTA2, MTAP, MTDH, MTHFD1, MTHFS, MTPN, MUSTN1, MVD, MVP, MXRA7, MXRA8, MYBBP1A, MYCBP, MYDGF, MYH10, MYH11, MYH14, MYH9, MYL6, MYL9, MYO1B, MYO6, MYOC, MYOF, MYT1L, NAA15, NACA, NAE1, NAGA, NAGLU, NAP1L4, NARS1, NASP, NDRG1, NDRG2, NDRG4, NDUFA10, NDUFA2, NDUFA6, NDUFS1, NDUFS2, NDUFS5, NECAP1, NECTIN1, NECTIN2, NEDD8, NEK9, NELFB, NELL2, NES, NEXN, NFIC, NHERF2, NIBAN1, NIBAN2, NID1, NID2, NIF3L1, NIPSNAP3A, NIT2, NKTR, NKX2-2, NLRP1, NME2, NME3, NMRAL1, NOLC1, NONO, NOP14, NOP2, NPC2, NPEPPS, NPL, NPLOC4, NPM1, NPNT, NQO1, NQO2, NRAS, NRBP1, NRCAM, NRP1, NRP2, NSDHL, NSFL1C, NTAN1, NUBP1, NUCB1, NUDC, NUDCD3, NUDT1, NUDT12, NUDT15, NUDT16, NUDT5, NUDT9, NUMA1, NUP214, NUP43, NUP50, NUP88, NUP98, NUTF2, NXN, NXT2, OARD1, OAT, OCIAD2, OCLN, ODF2, OGA, OGDH, OGFR, OGT, OLA1, OLFML1, OLFML3, OPA1, OSBP, OSBPL8, OSGEP, OXCT1, OXSR1, P4HB, PA2G4, PAAF1, PABPC4, PACS1, PACSIN2, PAF1, PAICS, PAIP1, PAK2, PALLD, PALM, PANK4, PAPSS1, PARK7, PARP1, PARVA, PAWR, PBDC1, PCBD1, PCBP2, PCCA, PCCB, PCDH1, PCDHGC3, PCID2, PCMT1, PCNA, PCOLCE, PCP4L1, PCYT1A, PDAP1, PDCD10, PDCD4, PDCD6, PDCD7, PDE2A, PDHA1, PDHB, PDIA6, PDLIM1, PDLIM3, PDLIM5, PDS5A, PDS5B, PDZD11, PEA15, PEBP4, PEF1, PELP1, PENK, PEPD, PEX14, PFAS, PFDN1, PFDN2, PFDN4, PFDN5, PFDN6, PFKL, PFKM, PFKP, PFN1, PFN2, PGAM1, PGAM2, PGD, PGGT1B, PGK1, PGLYRP2, PGM1, PGM2, PGM2L1, PGM3, PGM5, PGP, PGR, PGRMC1, PGRMC2, PHB2, PHF2, PHGDH, PHYHD1, PI16, PINLYP, PITPNA, PITPNB, PKD2L2, PKM, PLBD1, PLBD2, PLCD1, PLEC, PLEKHA4, PLEKHA5, PLIN3, PLS1, PLS3, PLTP, PLVAP, PLXDC2, PLXNB2, PML, PMPCA, PNN, PNPO, POLR2A, POLR2E, POLR2G, POLR2H, PON1, POR, PPA2, PPCS, PPIA, PPIB, PPIL1, PPIL3, PPIL4, PPM1A, PPM1H, PPP1CA, PPP1CB, PPP1CC, PPP1R12A, PPP1R14A, PPP1R18, PPP1R1B, PPP1R9B, PPP2CA, PPP2CB, PPP2R1A, PPP2R2A, PPP2R5E, PPP4C, PPP4R3B, PPP5C, PPWD1, PRDX1, PRDX2, PRDX4, PRDX5, PREB, PREP, PRKACA, PRKACB, PRKAR1A, PRKAR2A, PRKAR2B, PRKCSH, PRPF3, PRPF38A, PRPF4, PRPF40A, PRPS1, PRPS2, PRPSAP1, PRRC1, PSAP, PSAT1, PSMA1, PSMA2, PSMA3, PSMA4, PSMA5, PSMA6, PSMA7, PSMB1, PSMB2, PSMB3, PSMB4, PSMB5, PSMB6, PSMB7, PSMB8, PSMC2, PSMC6, PSMD10, PSMD11, PSMD12, PSMD13, PSMD14, PSMD3, PSMD5, PSMD6, PSMD8, PSME1, PSPC1, PSPH, PTBP1, PTER, PTGDS, PTGES3, PTGFRN, PTGR1, PTK2, PTK7, PTMA, PTMS, PTP4A2, PTPN1, PTPN11, PTPN2, PTPN23, PTPRF, PTPRS, PTPRU, PTRHD1, PURA, PURB, PYGB, PYGL, PYGM, QDPR, QKI, QPRT, RAB10, RAB11B, RAB14, RAB18, RAB1A, RAB1B, RAB22A, RAB23, RAB25, RAB2A, RAB5A, RAB5B, RAB6A, RAB7A, RAB8A, RABEP1, RABEP2, RABEPK, RABGAP1, RABGGTB, RAD23B, RAD50, RAD54L, RAI14, RALA, RALB, RALY, RAN, RANBP3, RANGAP1, RAP1A, RAP1B, RAP1GDS1, RBBP4, RBBP5, RBBP7, RBM10, RBM12, RBM14, RBM17, RBM22, RBM3, RBM39, RBM44, RBM47, RBM8A, RBX1, RCC1, RCC2, RDH13, RDX, RECK, RELA, REPS1, REV3L, REXO2, RFTN1, RFX5, RGS10, RHOG, RIDA, RIMOC1, RNASET2, RNF17, RNF213, RNF7, RNH1, RNMT, RNPEP, RNPS1, RO60, RPA2, RPE, RPL10A, RPL13A, RPL15, RPL17, RPL18A, RPL19, RPL21, RPL29, RPL30, RPL32, RPL34, RPL37A, RPL38, RPL6, RPL7A, RPL8, RPL9, RPLP0, RPLP2, RPN1, RPRD1B, RPS10, RPS11, RPS15, RPS15A, RPS16, RPS17, RPS18, RPS2, RPS21, RPS24, RPS26, RPS27A, RPS27L, RPS28, RPS3A, RPS4X, RPS6, RPS9, RRAS, RRBP1, RRM1, RRP12, RRP9, RSL1D1, RSRC2, RSU1, RTCB, RTF1, RTN4, RUVBL2, RWDD1, S100A11, S100A13, S100A14, S100A8, S100B, SAA4, SAFB, SAP18, SAPCD2, SAR1A, SARNP, SBDS, SCARB2, SCFD1, SCIN, SCLY, SCN4A, SCO1, SCP2, SCRIB, SCRN1, SCRN3, SCUBE2, SDC2, SDC4, SDCBP, SDE2, SDHA, SDHB, SEC16A, SEC22B, SEC23A, SEC23B, SEC24C, SEC24D, SEC31A, SEC62, SELENBP1, SELENOP, SEMA4D, SEMA5A, SEPTIN11, SEPTIN5, SEPTIN6, SEPTIN7, SEPTIN9, SERPINB1, SERPINB12, SERPINB5, SERPINH1, SETD7, SF1, SF3A1, SF3A2, SF3A3, SF3B1, SF3B2, SF3B3, SF3B5, SFN, SFPQ, SGTA, SH3BGRL2, SH3BGRL3, SH3D19, SH3GLB1, SH3GLB2, SH3PXD2B, SHFL, SHMT2, SHTN1, SIN3A, SIPA1, SIRT2, SIRT3, SKIC2, SKIC3, SKIC8, SLC25A1, SLC44A2, SLMAP, SLTM, SMAP1, SMARCA1, SMARCA4, SMARCA5, SMARCB1, SMARCD2, SMARCE1, SMC3, SMPDL3A, SMPDL3B, SMS, SMTN, SMU1, SNAP23, SND1, SNRPA, SNRPA1, SNRPB, SNRPB2, SNRPC, SNRPD1, SNRPD2, SNTB2, SNX1, SNX2, SNX3, SNX5, SNX6, SNX9, SOD1, SOD3, SORBS1, SORBS3, SORD, SP3, SPAG9, SPARCL1, SPINT1, SPR, SPTAN1, SQOR, SQSTM1, SRA1, SRC, SRI, SRP19, SRP54, SRP72, SRP9, SRPK2, SRPRB, SRRM1, SRRM2, SRSF1, SRSF11, SRSF4, SRSF5, SRSF6, SSB, SSRP1, ST13, STAB1, STAG1, STAMBP, STAT1, STAT3, STAU1, STIM1, STIP1, STMN1, STOM, STRAP, STRN, STRN3, STUB1, STX12, STX18, STX4, STX6, STX7, SUB1, SUCLG1, SUMO1, SUMO3, SUN2, SUOX, SUPT6H, SUSD1, SVIL, SWAP70, SYCP3, SYNC, SYNE2, SYNM, SYNPO2, SYPL1, SZRD1, TACC1, TACSTD2, TAF15, TAGLN2, TALDO1, TARDBP, TATDN1, TAX1BP3, TBC1D20, TBC1D4, TBCA, TBCD, TBL2, TCEA1, TCERG1, TCOF1, TCP11L2, TDRD9, TERF2, TES, TEX264, TF, TFG, TFRC, TGFBR3, THNSL1, THRAP3, THUMPD1, THY1, TIAL1, TIMCC, TIMM9, TIMP1, TIMP2, TIPRL, TJP1, TJP2, TKT, TLN1, TLN2, TM9SF2, TMEM87A, TMOD1, TMOD3, TMSB10, TMX3, TNC, TNFAIP8, TNPO3, TNS2, TNXB, TOLLIP, TOM1, TOP1, TOR1AIP1, TP53BP1, TP53RK, TPD52, TPD52L1, TPD52L2, TPI1, TPM1, TPM2, TPM4, TPMT, TPP1, TPRKB, TPT1, TRA2A, TRAPPC3, TRAPPC8, TRIM2, TRIM25, TRIM28, TRIM33, TRIM35, TRIOBP, TRIP10, TRIP11, TRIP12, TSC22D1, TSLIG3B, TSNAX, TSSK4, TST, TSTD1, TTC1, TTC38, TTLL12, TUBB, TUBB6, TUFM, TWF1, TWF2, TXN, TXNDC12, TXNDC5, TXNL1, TXNRD1, U2AF1, U2AF2, U2SURP, UAP1, UBA1, UBA3, UBA6, UBAC2, UBAP2L, UBE2F, UBE2G1, UBE2H, UBE2L3, UBE2N, UBE2O, UBE2R2, UBE2V1, UBE2V2, UBE2Z, UBFD1, UBL5, UBL7, UBLCP1, UBR1, UBR4, UBXN11, UBXN7, UCHL1, UCHL3, UFD1, UFL1, UGDH, UGP2, UGT1A1, UMPS, UPF1, UPP1, UQCRB, UQCRC1, UROD, USP14, USP15, USP39, USP5, USP7, USP8, USP9X, UTRN, VAMP8, VAPA, VAPB, VARS1, VASN, VASP, VCL, VCP, VDAC2, VIM, VNN1, VPS11, VPS25, VPS35, VPS4B, VTI1B, VWF, WASF2, WASHC2A, WASL, WBP2, WDFY1, WDR1, WDR18, WDR5, WFDC2, WFS1, WTAP, XDH, XPNPEP1, XPO1, XRCC1, XRCC4, XRCC5, XRCC6, XRN2, YBX3, YKT6, YLPM1, YME1L1, YTHDF3, YWHAB, YWHAE, YWHAG, YWHAZ, YY1, ZC3H13, ZC3H15, ZC3H4, ZFP91, ZFPL1, ZFR, ZNF207, ZNF428, ZNF706, ZRANB2, ZYX
